Paper: PMC12159915
Source: Rummagene, which extracts columns of genes from supplementary tables. Genes are given as human symbols even where the study used another organism, and not in the table's order.

Column: mmc1.pdf-0-RPS10P7
Genes (29): ABCA1 ACP3 AKR1C3 AOC1 BCHE CDH10 CTSK CYP1A1 EFNB2 EGR3 FAM111A FOS GABRE GEM HGD HMOX1 MGAT4C MOB3C MYBPC1 NIPSNAP3B PTN RBM11 RLN2 SI SNCG TNFRSF12A TNFSF9 TRIB1 UGT2B4

Column: mmc1.pdf-1--
Genes (38): ADAMTS1 AMOTL1 AQP3 ATP6V1C2 BCL10 CALCOCO1 CDH17 COCH CSRNP1 DNAJB4 EGR1 ELF3 GABARAPL1 GCG GCLM GSTM2 HSPA1A HSPA1B IGFBP3 LMNTD2 LRATD1 LRFN5 MACIR MAN1A1 MATN2 NDRG1 PEG10 PLEKHB1 PRAC1 QSOX1 SAT1 SATB1 SLC16A7 TP53INP1 TRPS1 TSLP UGT2B17 VAV3

Column: mmc1.pdf-2-ATF3
Genes (39): ABHD4 ANKRD50 ARMCX3 C1orf116 CBFA2T2 CD59 CDKN1A CSNK1G1 DNAJB1 EFNA1 FAM13B GAB1 IFNGR2 IRF6 JMJD1C MAP2 MAP3K12 MTMR11 MYO1B NCAM2 NCOA2 NCOA3 NRXN1 PCDH7 PDLIM5 RBMS2 RCAN3 SCUBE2 SDCBP SELENBP1 SEMA6A SMIM14 ST6GAL1 STOM TAPBP THRB TNRC6B UBE2H UGT2B15

Column: mmc1.pdf-3-SOAT1
Genes (41): ANAPC11 APP ARHGEF37 ARID4B ASNS ASPH BSCL2 CANX CCT6A DNM1L ERP29 FXR1 GTF2I HEATR1 HNRNPA1 ILF3 IMMT LDLR MAT2A MLH1 MYL6 NASP NBR1 NIN NPM1 NUMB NXPE3 PCBP2 PFDN5 PIGT RSRC2 SCNN1A SEC31A SHMT2 SINHCAF SPINT2 STK4 SYTL2 TNPO2 VDAC1 WSB1

Column: mmc1.pdf-4-SLC11A2
Genes (41): ADAM15 ALDH3A2 CCP110 CEP152 CEP83 CKLF CLCC1 DDX11 DIAPH1 DNMT1 EIF5A GART GBA1 GNL3 GTPBP2 H2AZ2 LMLN MEST MIA2 MSH5 PABPC1L PPT1 PTCH1 PVR RCC1 SKP2 SLC29A2 SLC30A6 SLC38A1 SLC39A14 SLC3A2 SMC2 SRPRA SSX3 SUMF2 TMPO TOPBP1 UCHL5 WARS1 WWC1 ZNF107

Column: mmc1.pdf-5-NUP155
Genes (40): ALG3 AMD1 AR CEP78 CKAP2 EME1 FIRRM FOXM1 FOXRED1 G6PC3 GTF3A HACD2 HMGB2 KNTC1 LBR LMNB1 LRP8 LRRC8D MCM7 MCM8 MGME1 MPHOSPH9 NETO2 PRC1 RFC5 SLC1A4 SLC29A1 SLC4A8 SMC4 STMN1 TCOF1 TFRC TMX4 TRNP1 TTC13 TYMS UCK2 WEE1 ZBTB45 ZNF789

Column: mmc1.pdf-6-REXO5
Genes (40): ALB ATP1A1 ATP5MC1 BDH1 BUB1B BZW2 CALCA CCNA2 CD320 CKS1B DHRS7B DHTKD1 EGFR EXO1 FANCA FRAS1 GALNT7 KIF15 KNL1 LAMA3 LIMD1 LRRC8A MYO19 PHGDH POLQ PRLR RAD51AP1 RGS2 SGO1 SIGMAR1 SLC13A3 SLC45A3 SPAG5 TLCD1 TMEM97 TRAF5 TRIM59 TROAP TSEN2 WDHD1

Column: mmc1.pdf-7-RRM2
Genes (39): BIRC5 CDC45 CDC6 CDCA2 CHEK1 CIT CLN6 DLGAP5 ECT2 ESCO2 EZH2 FADS1 FANCD2 FKBP5 GAS2L3 HJURP KIF18A KIF18B KIF23 MAF MAOA MCM3 MKI67 MYC NDC1 NEK2 NEMP1 NT5C3A NUSAP1 PCK2 PLA2G3 RACGAP1 RBAK SRM STIL TMEM88 TPX2 TTF2 UBE2C

Column: mmc1.pdf-8-BRCA1
Genes (38): ALG8 ANLN ARHGAP11A ARHGEF39 AURKB BUB1 CCNB1 CENPF CMTM7 DEPDC1 DTL E2F2 ESPL1 FAM111B FAT1 FBXO5 IQGAP3 KIF11 KIF14 KIF4A MYBL2 NCAPH NDC80 NUF2 OTULINL PLPP1 PMEPA1 PTTG1 PUS1 RUMY1 SACK1D SLC16A10 SLC39A4 SMPDL3A TACC3 TICRR TMEM64 TOP2A

Column: mmc1.pdf-9-HMMR
Genes (19): ABCG2 ARHGAP11B ASPM AURKA CCNB2 CDC20 CDCA3 CDK1 CDKN3 CENPA CENPE DEPDC1B KIF20A NCAPG PLK1 RUMY2 SKA1 SLC43A3 TRIP13

Column: mmc1.pdf-10-SI
Genes (38): ADD3 ALCAM APLP2 APP ASNS BCHE CAMK2N1 CHD3 CLCA2 CYP7A1 DSC2 FAM234B FOLH1 FZD3 GALNT3 GCC2 HLTF MAP2 NCOR1 NETO1 NFIA NQO1 NUCB2 PBRM1 PDCD10 PMP22 SKP1 SLC12A2 SLC38A1 SLC7A11 SORBS1 THRB TMEM38B TNFSF15 UBA52 UGT2B10 VPS13A YWHAZ

Column: mmc1.pdf-11-PRKDC
Genes (41): AAK1 ABHD2 AK4 ANKRD29 ARHGEF2 ASPH BBS4 C1orf116 CAPN2 CAPRIN2 CD24 CDK19 CLDND1 CPS1 CTSL DHX9 DSEL EHMT1 ELOVL5 FAM111B FBXW11 FLNB GHR IL6R KCNMA1 LIMCH1 LPP PCGF5 PIK3R1 PPP1R12B PTGFR RAB3B RASSF3 SEC23A SMPD4 TXNRD1 UGT2B17 UHMK1 ZBTB10 ZFHX3 ZMIZ1

Column: mmc1.pdf-12-PCA3
Genes (20): ADAM23 AR BICD2 DPP4 EDA KCNN2 KLK2 KLK3 KLK4 LBR MAFB NKX3-1 NPC1 PLPP1 PMEPA1 REPS2 SLC45A3 TMEFF2 TMTC1 VIM
